Paper: PMC11939707
Gene lists read by software from the paper's tables and supplementary files (Rummagene). Names were converted to human gene symbols, whatever the organism studied; row order is not kept.

Column: antioxidants-14-00359.nxml-Table_2-Gene_Name
Genes (7): SLC2A3, SLC1A5, SOD2, GPX4, SLC2A1, CAT, GPX1
